Paper: PMC7331602
Source: Rummagene, which extracts columns of genes from supplementary tables. Genes are given as human symbols even where the study used another organism, and not in the table's order.

Column: 41598_2020_Article_67579.nxml--LYVE1
Caption: of PPARα in HUVECs treated with pemafibrate. Microarray analysis showed that pemafibrate treatment for **2**  List of downregulated genesPTX3CYTL1COL12A1SPSB1TSPAN2TNFRSF12AENC14-MarARSA
Genes (8): ASNS GALNT15 PCDH17 PDK4 PLAT POSTN SLC1A1 THBD

Column: 41598_2020_Article_67579.nxml--ADAMTS1
Caption: of PPARα in HUVECs treated with pemafibrate. Microarray analysis showed that pemafibrate treatment for **2**  List of downregulated genesPTX3CYTL1COL12A1SPSB1TSPAN2TNFRSF12AENC14-MarARSA
Genes (8): ADAMTS3 DNAJC12 EDNRB EHD3 HLA-DMA HLX PLS1 TCEA3

Column: 41598_2020_Article_67579.nxml--LOC100288221
Caption: of PPARα in HUVECs treated with pemafibrate. Microarray analysis showed that pemafibrate treatment for **2**  List of downregulated genesPTX3CYTL1COL12A1SPSB1TSPAN2TNFRSF12AENC14-MarARSA
Genes (8): ABHD14B AIFM3 AK5 CCL23 DPP4 HCFC1R1 LIMCH1 MNS1

Column: 41598_2020_Article_67579.nxml--COL4A6
Caption: of PPARα in HUVECs treated with pemafibrate. Microarray analysis showed that pemafibrate treatment for **2**  List of downregulated genesPTX3CYTL1COL12A1SPSB1TSPAN2TNFRSF12AENC14-MarARSA
Genes (6): ADIRF CASP12 CH25H SLC25A30 TSPAN7 TXNIP

Column: 41598_2020_Article_67579.nxml--TCERG1L
Caption: of PPARα in HUVECs treated with pemafibrate. Microarray analysis showed that pemafibrate treatment for **2**  List of downregulated genesPTX3CYTL1COL12A1SPSB1TSPAN2TNFRSF12AENC14-MarARSA
Genes (8): BMP2 CDKL1 LIFR MEF2C MPZ RAB33A TFF3 TUBA4A

Column: 41598_2020_Article_67579.nxml--SELE
Caption: of PPARα in HUVECs treated with pemafibrate. Microarray analysis showed that pemafibrate treatment for **2**  List of downregulated genesPTX3CYTL1COL12A1SPSB1TSPAN2TNFRSF12AENC14-MarARSA
Genes (8): CCL2 CYP4X1 DIRAS3 DKK1 GUCY1A1 LYPD1 SEMA3G TGFB2

Column: 41598_2020_Article_67579.nxml--VCAM1
Caption: of PPARα in HUVECs treated with pemafibrate. Microarray analysis showed that pemafibrate treatment for **2**  List of downregulated genesPTX3CYTL1COL12A1SPSB1TSPAN2TNFRSF12AENC14-MarARSA
Genes (9): ANXA3 CCDC190 CXCL1 GJA4 GJA5 HSD17B2 PLA2G4C RSPO3 SERPINE2

Column: 41598_2020_Article_67579.nxml--IL8
Caption: of PPARα in HUVECs treated with pemafibrate. Microarray analysis showed that pemafibrate treatment for **2**  List of downregulated genesPTX3CYTL1COL12A1SPSB1TSPAN2TNFRSF12AENC14-MarARSA
Genes (9): ABCG2 C8orf48 CLDN1 EVI2B FAXC GLIPR1 LRRC17 TMSB15B TOX

Column: 41598_2020_Article_67579.nxml--KRT7
Caption: of PPARα in HUVECs treated with pemafibrate. Microarray analysis showed that pemafibrate treatment for **2**  List of downregulated genesPTX3CYTL1COL12A1SPSB1TSPAN2TNFRSF12AENC14-MarARSA
Genes (7): F2RL1 IL33 NMU PLAU PMEPA1 SYNGR3 TNKS2

Column: 41598_2020_Article_67579.nxml--LOC100507507
Caption: of PPARα in HUVECs treated with pemafibrate. Microarray analysis showed that pemafibrate treatment for **2**  List of downregulated genesPTX3CYTL1COL12A1SPSB1TSPAN2TNFRSF12AENC14-MarARSA
Genes (8): ARSA COL12A1 CYTL1 ENC1 PTX3 SPSB1 TNFRSF12A TSPAN2
